Source: Rummagene, which extracts columns of genes from supplementary tables. Genes are given as human symbols even where the study used another organism, and not in the table's order.

Genes (8): CIRBP, CSNK2A2, DNAJB11, PIK3R4, PPP1R12B, RRBP1, STX5, TMEM214
Column: 13040_2024_Article_382.nxml-Table_1-ID

Paper: PMC11348729
